Gene lists read by software from the paper's tables and supplementary files (Rummagene). Names were converted to human gene symbols, whatever the organism studied; row order is not kept.

Genes (9): DDR2 ALK KRAS MAP2K1 ERBB2 BRAF EGFR AKT1 PIK3CA
Column: 13000_2017_683_MOESM2_ESM.docx-0-Gene
Caption: deletions, and insertions. A complete description of the mutations is provided in Additional file **2**  List of alterations (base substitutions, deletions, and insertions) included in the MS panel. On the left, mutations not distinguishable from one another are indicated by the same number. (DOCX 30 kb)

Genes (6): PIK3CA KRAS AKT1 BRAF ERBB2 EGFR
Column: 13000_2017_683_MOESM3_ESM.docx-0-Gene
Caption: actionable mutations comprising base substitutions, insertions, and deletions of the EGFR, KRAS, BRAF, ALK, PIK**3**  Molecular profile of NSCLC mutated cases. For each detected mutation, the number of positive cases and the diagnosis are reported. (DOCX 14 kb)

Paper: PMC6389067
